Paper: PMC12239398
Source: Rummagene, which extracts columns of genes from supplementary tables. Genes are given as human symbols even where the study used another organism, and not in the table's order.

Column: 12985_2025_Article_2845.nxml-Table_1-Target_Protein
Genes (8): CASP3, AKT1, MAPK14, BAD, PRKCA, IL6, IL1B, TNF

Column: 12985_2025_2845_MOESM1_ESM.docx-0-Target_Gene
Genes (7): GAPDH, TNF, IL1B, IFNB1, CXCL8, IFNG, IL6
